Paper: PMC12307574
Source: Rummagene, which extracts columns of genes from supplementary tables. Genes are given as human symbols even where the study used another organism, and not in the table's order.

Column: 41420_2025_2626_MOESM2_ESM.docx-0-Unnamed_0
Genes (7): NOS2 CD86 SPON2 GAPDH ZEB1 MRC1 ARG1
